Gene lists read by software from the paper's tables and supplementary files (Rummagene). Names were converted to human gene symbols, whatever the organism studied; row order is not kept.

Genes (22): ACTB, CXCL8, GAPDH, HMGB1, HPRT1, HSPA6, HSPD1, IL10, IL6, NFKB1, NFKB2, P2RY2, PRDX1, PRDX2, PRDX4, PRDX5, PRDX6, SDHA, TLR2, TLR4, TNF, VEGFA
Column: ijms-26-03702.nxml-Table_1-Target_Gene

Paper: PMC12027851
